Paper: PMC10604262
Gene lists read by software from the paper's tables and supplementary files (Rummagene). Names were converted to human gene symbols, whatever the organism studied; row order is not kept.

Column: biomedicines-11-02804.nxml--Gene_Names
Caption: in hypo-osteo EVs compared to that in norm-osteo EVs (Table 1, Table 2 and **Table 3**)  The expression/level ratio of selected downregulated antioxidant proteins in hypo-osteo EVs compared with that in norm-osteo EVsPRKAA1NQO1ANXA1RPS3PRDX1
Genes (5): ANXA1 NQO1 PRDX1 PRKAA1 RPS3
